Paper: PMC10232468
Source: Rummagene, which extracts columns of genes from supplementary tables. Genes are given as human symbols even where the study used another organism, and not in the table's order.

Column: 41598_2023_35167_MOESM1_ESM.xlsx-Supplementary_Table_S1-Supplementary_Table_S1_807_oxidative_stress_genes
Caption: with relevance scores higher than 7.0 were obtained from the GeneCards database (Supplementary Table **1**)  Supplementary Tables
Genes (803): CHEK1 TH CYB5R3 MYH7 MSR1 FMO2 MRPS25 CYP2E1 HIF1A EPO SLC22A5 AARS2 CYP2C9 HSP90B1 ATP5F1A PTCD3 TRPA1 S100A9 ALOX5 VIM ADH5 SNTA1 ELAC2 ADM SLC25A4 BCL2 KDR FXN ACP1 HRAS KCNJ2 SERPINE1 UQCRQ NGF ACADS NGB VEGFA SLC18A3 EIF2AK2 ALKBH1 MANF PGD MDH2 PTPN11 ZFAND1 GPT CYP1B1 PIK3CA DECR1 FMR1 STK4 MAP3K7 MICOS13 POR ADRB3 IGF1R COX5A RB1 CYP11A1 NDUFS4 GPX3 STK25 IL1R1 CD36 MTRR DUSP19 MT-ND4 HTR2A BAD CYP1A2 NDUFA9 ABCD1 BACE1 ADCYAP1 EARS2 ERCC6 LONP1 PRODH SGK1 NCF2 OLR1 SFXN4 ADCY5 CCL5 ACADL CP HYOU1 CDKN1A CSF1 CRHR2 EIF4G1 CAT GPX2 PPOX NOS3 SPP1 TLR2 IL1RN PIK3CG HADH NFKB1 AKR1C3 GLA CCL2 FLT1 THBD NDUFS8 TUFM PRKAA2 CD40 ACOX2 NOS1 ALDH3A2 MAP2K6 FAAH PAH NR3C2 BLVRB SDHC VDAC1 PECAM1 TARS2 SPR SMPD1 GTPBP3 OSER1 PIK3R1 HTT CYC1 NOX4 CD69 TXN2 ABL1 HSD17B4 CREB3 CXCR4 ATF3 CNR1 HSPA9 GPX7 PLAT DDX3X GSTM2 AKAP9 ANK2 CACNA1C MPO AKT1 NDUFS1 MAOB TPD52 OSGIN1 PARG EIF2AK1 MT-ND1 TXN ACHE SLC25A20 STAT3 PRDX5 EGF BMP6 PTGIS ATP1A3 HTRA2 CYP11B2 MAPK10 MTRFR MAPK8IP1 ATF2 NLRP3 PRKAB1 DHCR24 INS HERPUD1 RAF1 CYP2C19 TNF LRRK2 LPO NOSTRIN CD44 MMP3 C9orf72 PLG F8 PDE5A BRCA2 FDXR NDUFV1 EIF2AK3 MRPS23 GSTA4 F5 CASP2 CCL11 CAMK2A SIRT2 ABCB1 KCNQ1 RPA1 RAD51 ACADM AGRN CYP2C8 GLUL STIP1 VARS1 NOS1AP OXTR CXCL1 PLA2G4A IL2 MRPS14 OXT OXSR1 HSPA5 XRCC1 SCD POMC MAP2K4 MT-CO1 NOA1 AOX1 MT-CYB NFKBIA GGT1 POLG ABCA1 MB PTEN TNFRSF1A ICAM1 CREB1 KNG1 EHHADH MRPS16 CASP1 GJA1 AGER NPPB MAPK13 NPPA PLAU SGCB PRDX6 CYP4F2 MAP2K3 S100B FMO4 TSPO SLC2A4 GATC ASS1 KCNH2 GCH1 PTK2B RPS6KA4 MSRB3 FKBP5 COMT ACOX1 MSRB2 EEF1A1 G3BP1 HSPA1B DSPP ALDH1A1 ADRB1 CYGB UCP2 PDIA2 C2orf69 PSEN1 FGF2 ALOX15 PON2 TYR KCNMA1 GLO1 NTHL1 LBR HSPA1A GSR ALPP CDK2 POLR1C COX4I1 MAPKAPK2 SCARA3 ALDH3A1 PPP1R15A ADIPOQ SUOX CALM2 MRPL12 SCP2 NUDT1 TTN HMGB1 CLEC4A GDF15 S100A8 CXCL8 TPO APEX1 NOL3 PNPT1 ADRB2 TF MUTYH CAMK2G MT-ND3 FOXO1 FMO3 GSTM3 PKP2 RYR2 PCNA PRKCD TXNRD1 PPARD RYR1 DBH CYP2A6 ISCU MSRB1 EGFR NOD2 NDUFV2 DNMT1 HSPB1 KEAP1 RORA GCLC CYP17A1 PRDX3 NDUFS6 NOS2 SESN2 H2AX F2 SERP1 ATM TP53INP1 ETFDH HDAC1 CEBPB CYP2D6 TREM2 RCAN1 ATP2A2 HDAC2 F3 YARS2 CRHR1 STAT1 MRPS2 PRKCB CALM3 IL18 MT-CO3 NDUFS2 APOH TIA1 UCP3 NFE2L2 DNM1L PRDX4 GSTZ1 UCN LTF ANXA5 AOC3 P4HB QRICH1 BCHE TJP1 DMD EIF2S1 GPX1 TPH1 KRAS INSR BAX SLC25A1 ITPR1 NEIL1 NDUFA6 FTO MSRA CRAT CYCS HMGCR TERT GSTM1 SDHD RAC1 EIF4E MAPK1 GCDH BDNF SRC PPP3CA NFS1 EPX ITGAM SP1 ELANE HBB CTSD TIMP1 PRKD1 EPRS1 PON1 MRPS22 TGFB1 IFNG SLC1A3 TNFRSF1B NQO1 MIEF2 SDHAF1 DYRK3 PTK2 LOX NDUFC2 PNKP MAPK9 SLC6A4 SOD3 CPT1A SELE FKBP4 ALAD H6PD UBE3A ASL ACAD9 MGST1 NPM1 CAV3 TSFM IGF2BP1 SNCA CFTR VHL ECHS1 MDM2 PXN MAPK8 AGT IL6 MRPS7 FMO1 DRD2 CHAT MRPL44 NDUFS7 SLC17A5 MTO1 RELA PRDX1 GLRX2 DDAH1 OSGIN2 CCL3 TRDN UCP1 HBG2 ITGB1 SESN1 EPHX2 GLRX PPARA MRPL3 GPX4 PRKCZ ERN1 MAPK11 CHUK GSTP1 CAV1 GLUD1 GATB FTL IRS1 ESR1 SDHB NOTCH1 ACE IL17A ATP5MK CREBBP PDLIM4 AS3MT CYP3A5 HADHB MT-ATP6 VCAM1 IL4 DDAH2 SRXN1 PPIA FN1 IL10 ALDH2 E2F1 SIRT3 MT-ND2 DUOX2 GAPDH FOXO3 LIAS TP53 SYK RPS27A GFM1 HSF1 HMOX2 CPOX ETFB DAXX DSP ADH7 NRF1 HSP90AB1 RHOA APOE BMP2 IL1A ATF4 C1QBP NCF1 PLA2G6 TRPV4 OXR1 CPT2 BDKRB2 SIRT1 BCL2L11 MIF PRNP TXNIP SMAD3 PDHA1 LYRM4 CALR PTGS1 PRKD2 CTNNB1 HBA1 SIGMAR1 ERCC8 HSP90AA1 ALB LEP CYP19A1 FAM120A MAPKAPK3 PRKN AKR1B1 CDKN1B EDNRA JUNB MT-ND5 APOA1 OGG1 CS MAP2K1 CASP7 CYP24A1 HFE CARS2 CYP1A1 NDUFB9 STK24 SNAP25 CBS GRIN1 ATR APP SLC2A1 APOB PPARGC1A TXNRD2 PPIF KCNE1 UQCRFS1 CASP8 ATF6 PTGS2 TNFSF10 FARS2 LDHA GSS AGTR1 EIF2AK4 CDKN3 MAPT GSK3B ERO1A NDRG1 VCP HSPA8 DDIT3 GSTO1 G6PD GSTA1 TRPM3 NDUFS3 SMAD4 EPHX1 SLC4A1 ELAVL1 SLC8A1 TLR9 PRL OPRM1 ADPRS SELENON SOD2 GHRL CDKN2A EIF2B5 ODC1 DLAT EDN1 MTR PRKAA1 NOTCH3 AKR1C1 LMNA SCARB1 TRMT10C CYP3A4 CYP27A1 PRKCG CYP2J2 RPS6KA5 MRPS28 PTPN1 UGT1A1 TLR4 TRPV1 TRAF2 ABCC1 FANCD2 PC HADHA TIMM22 HSPA4 MAPK3 HSPD1 CTSB ARG1 ELN TRPM2 CCND1 NOSIP HP MAP2K7 ALOX12 CPT1B MTHFR TGFB2 DYNLL1 IL1B MMP1 AKR1A1 GBA1 DUSP1 BCKDHB KRIT1 KLF2 CASQ2 NOX1 ZFP36 AIFM1 SETD2 AHSP TMEM161A THBS1 RAC2 TG EME2 GADD45A TAC1 ACADVL PARP1 COA8 KCNE2 XDH GFER SOD1 OGDH NFE2L1 QRSL1 BCL2L1 PRKG1 CYP2B6 FOS MAOA BRCA1 TACR1 ACTA1 MAP3K5 CACNA1S CASP4 MAP2K2 VARS2 ATP5F1E CRP MT-CO2 KCNJ5 NR3C1 PLA2G2A SCN4A SERPINA1 MUC1 MMP2 MAPKAP1 CCL4 MYC CLU FASTKD2 PLCG2 GSTA2 CAPN3 STUB1 PPARG IKBKB MMP9 ALDH9A1 SDHA IKBKG REST PRDX2 SST MAPK12 PINK1 NR2C2 BAK1 ARG2 CYBA PLA2G7 SERPINF1 IDO1 ETFA HRH2 GFM2 DLD GAL CRH GCLM CRYAA SQSTM1 CYBB CALCA MRPS34 XBP1 IGF1 ACTB MIPEP HSD17B10 RARA PTS EGR1 REN CHKA MTOR TARDBP CRYAB SELP NPY CUL3 PRKCA HMOX1 MYLK JUN SHC1 DAPK1 CDK5 PARK7 CASP3 FASLG VWF IL13 ACO1 VIP SCN4B EP300 FAS SCN5A CASP9 MTFMT MAPK14 GSTT1 UCN2 MICB MLYCD CALM1 JAK2

Column: 41598_2023_35167_MOESM1_ESM.xlsx-Supplementary_Table_S3-Supplementary_Table_S3_185_differentially_expressed_oxidative_stress_genes_in_TCGA_database
Caption: with relevance scores higher than 7.0 were obtained from the GeneCards database (Supplementary Table **1**)  Supplementary Tables
Genes (185): ATF3 KCNMA1 AGRN HBA1 ADH7 FGF2 CD36 S100B MMP9 CDKN2A TPO KCNH2 PRKN SNCA CLU FKBP5 FMO1 IGF2BP1 CCL3 SNTA1 MSR1 RAD51 NDUFV2 NOX1 CCL11 SLC2A4 SGK1 CRP VIP ATR SPP1 F2 CASQ2 PRNP AKR1C1 TAC1 CYP2B6 MMP3 OLR1 BCHE TRPM2 ETFDH QRSL1 BRCA1 PDE5A MAPK3 SLC6A4 LRRK2 PCNA PTGS1 GSTA1 PINK1 SLC25A20 CAV1 MAOB FMO2 CHEK1 RORA ACADS PRKAA2 NDUFS7 SCARA3 UCN AGTR1 FOS MAOA RYR2 SLC18A3 DUSP1 HSP90AA1 OXTR CDKN1A PTGIS KNG1 MMP1 HSPD1 CXCL1 TERT MAPT SNAP25 GHRL CDKN3 MSRB3 KRAS KLF2 GSTM1 ACOX2 CNR1 PRKCG LTF HADH TIMP1 NPY KCNE2 EGR1 APOB SST MDM2 OSGIN1 HSPB1 CYP2C19 BDNF ZFP36 CXCL8 UCN2 ALPP HBB ACADL ALDH3A1 DNMT1 PDIA2 CFTR BRCA2 JUNB GSTA2 CASP2 TXNIP CPT1B PON1 ADRB2 AKR1C3 SOD3 AGT MYLK GLUL SLC25A4 IDO1 ALDH3A2 NGB DUSP19 DMD PLG EPHX2 F5 CYP11A1 PLAU CYP1A1 PRKCB TACR1 CHAT FANCD2 GPX3 CYP19A1 STAT1 GSTM2 UCP1 CRYAB GDF15 NOS1 CYP24A1 E2F1 MICB BMP6 JUN HRH2 ADRB3 PLA2G7 PDLIM4 IFNG ADCY5 S100A8 TREM2 LOX MAPK10 CYP3A4 TLR2 AOC3 LPO ASS1 APOE ITPR1 ANK2 ARG2 DSPP PNPT1 GPT SERPINE1 EPO IL4 APOA1 ADIPOQ NR3C2 VARS2 GLRX NOX4

Column: 41598_2023_35167_MOESM1_ESM.xlsx-Supplementary_Table_S9-Supplementary_Table_S9_The_reslut_of_Pearson_s_correlation_analysis
Caption: with relevance scores higher than 7.0 were obtained from the GeneCards database (Supplementary Table **1**)  Supplementary Tables
Genes (67): KLF2 FANCD2 CRYAB PTGS1 CDKN1A HSPB1 RAD51 KCNMA1 CASP2 CYP2B6 TXNIP GLUL AOC3 IGF2BP1 TIMP1 BRCA2 KCNE2 JUNB HADH SLC2A4 LRRK2 ATR BMP6 DMD SLC25A4 CDKN2A SCARA3 HSPD1 PNPT1 MYLK SNAP25 PDE5A CDKN3 UCN KRAS DNMT1 DUSP1 MSR1 HSP90AA1 MAPK3 HRH2 PRNP CHEK1 PRKCB SOD3 ITPR1 GPX3 TLR2 NDUFV2 PDLIM4 MAOB BRCA1 CRP TREM2 PINK1 CAV1 CLU PCNA DUSP19 E2F1 FGF2 MSRB3 CASQ2 ADRB2 ANK2 ADCY5 PTGIS
